Paper: PMC11242342 (part 2 of 2)
Source: Rummagene, which extracts columns of genes from supplementary tables. Genes are given as human symbols even where the study used another organism, and not in the table's order.

Column: jcav15p4513s1.pdf-25-TANK
Genes (41): AFF1, ARFGEF2, BCAR1, CCNG2, CYB561D2, DHX29, DPYD, EIF2AK2, EIF4G3, FGL2, G3BP1, HPS6, IBTK, IL33, KLHL24, LARP4, LHFPL2, LIN7C, MRPL23, N4BP1, NR1D2, NT5C, OSBPL8, OXSR1, PEX13, PEX16, RAP2A, RCOR1, RHOQ, RIN2, SCAF11, SCAMP1, SERTAD2, SLC30A6, SLC35H1, TACC1, TENT2, TMEM161A, UTRN, VPS54, ZNF638

Column: jcav15p4513s1.pdf-25-JRKL
Genes (42): ABHD17B, AGL, AGO4, APPBP2, ARFGEF3, CDC37L1, CHD6, CLIP4, CPEB4, CUL3, EOGT, EXOC8, FOXN2, HPS5, KLHL23, LATS2, MINDY3, MPND, MTF2, ORC2, PAG1, PPFIA1, PRDM2, RABAC1, REST, RIPK1, SESTD1, SGF29, SS18L1, STIM2, TAPT1, THAP5, TMEM47, TRAPPC8, TRIP11, TUT7, UBA6, UBR3, VGLL4, WEE1, ZBTB10, ZNF117

Column: jcav15p4513s1.pdf-25-DIP2A
Genes (41): ABL2, ALG6, APOLD1, ARHGAP26, ARL13B, ATXN1, CEP68, CYP2R1, FBXL17, FRK, FRYL, GAREM1, HECTD4, HERC2, HIVEP1, KANSL1, KAT6A, LONRF1, MCTP2, MTX3, MYO5A, NAPEPLD, PDLIM3, PLEKHG1, POLH, PTPRG, PURA, RBM15, RBM43, SHQ1, SLC4A7, SNX29, SUGT1, TAB3, TMEM106A, TUBD1, WDR20, ZMAT3, ZNF292, ZNF621, ZUP1

Column: jcav15p4513s1.pdf-25-GABPB1-IT1
Genes (35): BCAS3, BRAF, CDYL2, CHIC1, DISP1, DOP1A, DTWD2, EID3, ERI2, FRY, HDGFL3, HELLS, JRK, LMLN, LRIG2, LRRC8C, MCPH1, NMT2, PARP15, PIK3CA, PLEKHM3, SFMBT2, TAF4B, TBC1D12, TBC1D8B, TNRC6C, TSPAN2, TSTD2, ZFP3, ZNF100, ZNF607, ZNF678, ZNF718, ZNF737, ZNF845

Column: jcav15p4513s1.pdf-26-ARPP19
Genes (40): ACSL1, ADRM1, AKR7A2, AP1B1, ARAF, BAX, BBLN, CAB39, COASY, CTSA, DTX3L, EIF4EBP2, EIF5, GFPT1, GLS, GSPT1, IL6ST, KIAA2013, MAPK1, NDUFAF3, PFDN1, PJA2, PKP3, PNRC2, PSMC5, PTPA, PTPN12, PUM2, RETREG2, RNH1, RUVBL2, SEC13, SERF2, SHKBP1, SLC25A11, SPCS3, SPTBN1, TOP2B, TRAPPC6A, ZNF622

Column: jcav15p4513s1.pdf-26-MLST8
Genes (41): ADCK2, AKAP13, ARHGAP35, BLZF1, CBX5, CNOT6, COPS2, DCAF16, DCAF5, DENND5A, EMC2, EXOC4, FAR1, GATAD1, GMCL1, GNPTAB, KLHL5, MACROD1, MBOAT2, MVD, NPEPPS, PAFAH1B1, RABGGTB, RBBP5, RBFOX2, RIGI, RMND5A, RNF141, SEC23IP, STRN3, TBC1D23, TBC1D9, TEAD1, TFPT, TMOD3, TRIM44, TRIO, UBR5, VHL, YJU2, ZKSCAN1

Column: jcav15p4513s1.pdf-26-PIK3R1
Genes (41): AKAP9, ALDH16A1, ANKRD28, ANKRD54, CARMIL1, CDKAL1, CHUK, DCAF10, DPY19L4, ESCO1, FAM193A, FOXN3, GCDH, GON4L, MDM4, MERTK, MEX3C, MIOS, MIS18BP1, MOB1B, NADK2, NUDT18, PDIK1L, PIBF1, PLA2G12A, RBSN, RCOR3, RLF, RNASEH1, SBNO1, SMCR8, SNAPC3, SYNRG, TAOK3, TRIM32, TSLIG2, USP54, VAMP4, WDR36, ZNF302, ZNF408

Column: jcav15p4513s1.pdf-26-CYP20A1
Genes (38): ALS2, AP5M1, APAF1, APH1B, ASB3, BMPR1A, C2CD3, CEP170, CIAO3, CRBN, DDX60L, EVI2A, EXOC6B, FRMD4B, GCFC2, HERC4, HLCS, JAK2, KANK1, ME2, PER3, PMS1, POC1B, PSD3, SEC22A, SIX4, STK3, THOC1, TMEM135, TRAPPC13, TSLIG3C, USP42, VPS13B, YTHDC2, ZBTB14, ZBTB21, ZEB1, ZNF75D

Column: jcav15p4513s1.pdf-26-ANK3
Genes (31): ARL6, ATF7IP2, ATP9B, BTD, CDADC1, CPLANE1, DSE, ERICH1, GPATCH2L, IFT74, KATNAL1, METTL15, MPHOSPH9, NEK1, NSUN7, PIGF, RGS17, SIAH1, SMAD9, STARD13, TERF1, ZBED11, ZC3H12C, ZNF234, ZNF250, ZNF280C, ZNF37A, ZNF417, ZNF551, ZNF585B, ZNF69

Column: jcav15p4513s1.pdf-27-OGT
Genes (42): ABHD11, AHR, ANKRD10, APEH, BRMS1, CD2AP, CLINT1, CPNE3, EMB, ERAL1, FBXL5, GALE, GPR108, IDH3G, IVNS1ABP, KCTD12, MAP7D1, MAPK3, MRPL20, NR2F6, OGA, PBDC1, PFKL, PHLDA3, PPP1R15B, PTBP3, RBCK1, REEP3, RHOD, SCAND1, SZRD1, TMEM165, TMEM203, UBE2K, UBL7, UGCG, UHMK1, USF2, WASL, WDR82, XPR1, YAP1

Column: jcav15p4513s1.pdf-27-DENND11
Genes (42): ADAM10, CAMSAP2, CASD1, CDK5, EEFSEC, EMC4, EXOC2, FAM168A, FCHSD2, GOPC, ITFG1, KLHL2, LRRK2, MACC1, MAP3K5, MARF1, NIPBL, NUS1, PHACTR4, PHKB, PLEKHJ1, PRPF38B, PTEN, RALGAPA2, RAP2B, RHBDD3, RNF6, RSPRY1, RYK, SDSL, SEC24A, SGMS1, SLC12A2, SLX9, TMEM184C, TRAK2, TTC19, USP16, WASHC4, YIF1B, ZC3HAV1, ZNF655

Column: jcav15p4513s1.pdf-27-AC018645_3
Genes (41): ANKRD49, ARHGEF7, ARL15, ATG12, BLOC1S5, CCDC93, CRLF3, DALRD3, DHRS7B, DYRK2, FAM217B, FDXR, FLT1, GARRE1, GIGYF2, GOLGA1, H2AC20, KDM7A, KPNA1, LARS1, LMBR1, NDUFA5, NKTR, NOC3L, OGFRL1, PRKD3, R3HCC1L, RASA2, RC3H2, RCAN3, RREB1, SEC22C, SMAD4, SMARCA2, SNX24, SYNE2, TANC2, TEP1, TMTC3, TRIM25, UMAD1

Column: jcav15p4513s1.pdf-27-CCP110
Genes (36): AASDH, CASK, CCDC125, CEPT1, CHORDC1, CNTRL, COG2, CYP4V2, DZIP3, FAM76B, GLRX2, HELQ, IL1RAP, IPO11, MAP2K5, MBP, MDN1, MGA, MIGA1, NFAT5, PHTF1, RAVER2, SLC35B4, SLC39A3, SNRNP48, TBCEL, TUBGCP5, VWA8, XPO4, ZNF14, ZNF140, ZNF516, ZNF669, ZNF700, ZNF766, ZNF776

Column: jcav15p4513s1.pdf-27-PLD1
Genes (35): ALDH1L2, ARHGAP10, ARSK, BCL2, CEP97, DIMT1, FAR2, FCGR2C, FOXP1, FUT4, GDF11, GPM6B, HGF, INTS6L, KDM6A, LCA5, LINS1, PACRGL, PAQR3, PARP11, PAXIP1, PDZD2, PMS2, RALGPS1, SGK3, SSBP2, STOML1, SWSAP1, TBC1D19, TIAM1, ZNF430, ZNF567, ZNF606, ZNF649, ZNF736

Column: jcav15p4513s1.pdf-28-C11orf68
Genes (41): ABHD12, ADSS2, API5, ATP5F1D, ATP6V1A, CD276, CREB3L2, DDX3X, E2F4, EDEM1, EFR3A, GPBP1L1, GPS1, HP1BP3, HUWE1, KEAP1, MARCHF6, MBNL1, MCRIP1, MPDU1, MRPL55, NEK6, PAFAH1B3, PARP14, PARP4, PRRC2C, RAB5C, RELA, RNF13, RNF19A, SAT2, SLC10A3, SLC71A2, SON, SSR1, TADA3, TC2N, TMEM120A, UBQLN1, UFM1, YIPF2

Column: jcav15p4513s1.pdf-28-BCL2L12
Genes (39): ABRAXAS2, AKIP1, AMMECR1L, C1GALT1, CHMP6, CREBBP, FAM199X, GGNBP2, INSR, ITPRIPL2, KHNYN, LNX2, LPP, MACF1, MAP4K3, MMP24OS, NCBP1, NFX1, NUP43, PCGF5, PDCL, RAB22A, RAB27B, RABGAP1, RASEF, RBM14, RBMS2, RSRC2, SETD7, SLC19A2, SLC41A2, SMAD5, SRPK2, TASOR, TIMM29, TMEM187, TMEM39A, TTC17, ZC3H7A

Column: jcav15p4513s1.pdf-28-ZNF875
Genes (41): ARHGAP5, BICRAL, C2CD2, C2orf69, CARNMT1, CCDC106, CDPF1, CEP57, CERS6, CHD1, CHD8, DCUN1D4, DDI2, EPM2AIP1, EYA3, FOCAD, GPR34, HEATR5B, KAT7, KLF7, LPAR6, LRP6, MANBA, MED23, NT5C2, PHIP, POFUT4, PRAF2, RABEP1, RBM33, SAP30L, SOCS4, STRBP, SYTL2, TMED1, TMEM168, TSLIG3B, ZBED5, ZKSCAN8, ZNF561, ZZZ3

Column: jcav15p4513s1.pdf-28-FGD4
Genes (39): AGK, APBB2, ARID2, ATXN7, CCPG1, CDK13, COBLL1, CRYZL1, DBT, DNAAF9, DYRK1A, FAM89B, GLMN, INTS12, KIF3A, KRR1, LRCH3, MKRN2, MYSM1, NAPB, PALS1, PDK3, PHLDB1, PRPF18, SLC33A1, TLR1, TRMT13, USP15, VPS50, WDR5B, ZFYVE26, ZMAT5, ZNF182, ZNF25, ZNF264, ZNF45, ZNF721, ZNF880, ZXDB

Column: jcav15p4513s1.pdf-28-CCDC82
Genes (31): ADAMTS9, ANAPC1, CEP112, CEP162, CEP83, DTD2, EXOSC3, HDIP1, ITSN1, KCNJ2, MON1A, MTMR9, PARD3B, PRKAA2, PUS10, RASGRP3, RIC8B, SLC22A15, ST3GAL6, TEC, ZC3H8, ZKSCAN3, ZNF268, ZNF445, ZNF529, ZNF626, ZNF675, ZNF697, ZNF780A, ZNF792, ZNF846

Column: jcav15p4513s1.pdf-29-SH3GLB1
Genes (42): ABI1, BAZ1B, BCKDK, BCL7B, BPNT2, BROX, CDC42SE2, DDX41, DESI2, DHX15, DNAJB2, ELF1, ELMO3, EML4, FPGS, GSDMD, MCRS1, MRPL10, MRPL28, MYO1B, NDUFS8, PELI1, PES1, PQBP1, PUM1, RBM39, RBM47, SAR1A, SEL1L, SPIN1, SPRYD3, SSH3, STX12, STX5, THAP4, TIMM17B, TMEM179B, TMEM263, UBL3, UBXN6, WNK1, ZDHHC20

Column: jcav15p4513s1.pdf-29-ARID5B
Genes (42): ACACA, APPL2, ASH1L, ATF7IP, BACH1, BLOC1S6, C6orf120, CHURC1, COMMD4, ERV3-1, GTF2A1, HBP1, HSD3B7, ITCH, LYSMD3, MTMR4, NAPG, NICOL1, OXR1, PEX39, PLXDC2, PPP2R5E, PSIP1, RAB2B, RASA1, RB1, RBMS1, SERINC5, SERPINB9, SETX, SMIM22, SNX14, SNX18, THOC2, TLK1, TMED3, TRIQK, UBP1, UPF2, USP12, ZBTB33, ZFAND2B

Column: jcav15p4513s1.pdf-29-MTR
Genes (42): AGO2, ANGEL2, ATOSA, BBS10, C19orf25, CIPC, CWF19L2, DECR2, DNAJC7, FAM13A, FASTKD2, FBXL15, GAPVD1, GCC2, HUS1, IRAK4, ITGA1, KAT2B, LNPEP, LRRCC1, LTN1, LUC7L2, MECR, MRM3, PHTF2, PTDSS2, PTPN3, REV1, RHBDD1, RNASEH2C, RNF111, RNF144A, SAMD8, TMEM170A, TMEM65, TNRC6A, UBR1, UBXN7, UIMC1, UTP23, WNT5A, ZSWIM6

Column: jcav15p4513s1.pdf-29-PPP1R9A
Genes (40): ARSB, ATG2B, ATP10D, CSNK2A2, DENND1B, DENND4A, DIAPH2, DOCK10, EEIG2, ENTPD5, FARP2, GPR180, INPP5B, KLHL18, LIN54, LRCH1, MALT1, MAPKAPK5, MLH3, NFXL1, NR3C2, PAPOLG, PBX1, PDE4B, PEX26, PGGT1B, PKNOX1, PTPN22, SFMBT1, SLC36A1, SMAD2, TARS3, TRNT1, TTC39B, ZFP1, ZMYM1, ZNF253, ZNF41, ZNF507, ZNF704

Column: jcav15p4513s1.pdf-29-PIGN
Genes (32): ARHGEF9, ATP6V0A2, CFAP418, DENND5B, FAM184A, FAM241A, GPR155, IFRD1, METTL8, NEMP2, PDE3B, REL, RNF125, RNF217, SCAPER, SHLD3, SUPT3H, TCP11L2, TMEM154, TMEM67, TSEN2, TUBE1, USP31, ZBTB25, ZC3H6, ZNF10, ZNF224, ZNF557, ZNF605, ZNF611, ZNF780B, ZSCAN12

Column: jcav15p4513s1.pdf-30-ALG3
Genes (42): ADISSP, ARPC5L, C11orf24, CAST, CCDC6, CD320, CHID1, COMT, ELK3, FIBP, FLYWCH2, FNBP1L, GNPTG, GOLM2, GTPBP6, HMOX2, IMP4, ITGA2, KITLG, NDUFA3, NR1H2, NUDT21, OSBP, OTUB1, PAFAH1B2, PAPOLA, PCIF1, PDCD6IP, PGLS, PLOD3, PPP1R7, RIC8A, SCARB2, SORT1, TMEM115, TMEM129, TNIP2, TOR1AIP1, TP53INP1, TSEN34, ZDHHC12, ZMYND11

Column: jcav15p4513s1.pdf-30-MAN1A2
Genes (40): AGPS, ARMH3, ATP11B, BCL10, BIN1, BNIP2, CCDC12, CCSER2, CDC42BPA, CEP70, CFLAR, CHMP2B, CNOT7, DDX46, DDX60, FNIP2, FOXO3, GPR137, KANSL3, MED14, NCOA2, NCOR1, NUP50, PIK3C2A, PNISR, POLR1F, PPIG, PPP1R21, RAB28, RAB8B, ROCK2, SLC25A24, SLC35B3, SNX25, SRPK1, TCF12, TCF20, UBXN2B, VPS4A, XPO1

Column: jcav15p4513s1.pdf-30-CREB1
Genes (38): AASS, ABHD13, ARB2A, ARHGAP32, ATG4C, CCDC14, CPNE8, CYLD, DAPP1, DIS3, FAS, HELZ, IKZF5, KIAA1671, MTM1, NTMT1, PARD6B, PCF11, PHF6, PPP3CC, PRR14L, RAB21, RGP1, RPUSD3, SLC25A16, SNX27, SPIRE1, SSH1, STX2, TAF1, TMED8, TMEM53, TRAF3, UTP20, XRN1, ZBTB11, ZBTB5, ZFC3H1

Column: jcav15p4513s1.pdf-30-TRAPPC2
Genes (32): ARHGEF38, C2orf42, C3orf52, CLASP2, CSNK1G1, DCAF17, FAM149B1, G2E3, JAZF1, KCTD7, KLHL28, LARP1B, NAV1, NBPF15, NSL1, NSUN6, PDS5B, PEX1, POGLUT1, PRMT9, RASAL2, RUNX2, SAMD4A, SCO1, SP4, SYNJ2, TNIK, USP6NL, ZBTB24, ZFYVE9, ZNF587, ZSCAN25

Column: jcav15p4513s1.pdf-30-CPED1
Genes (31): CAMKMT, CLCN5, DOCK7, FAM120C, FER, FMN1, GRAMD1C, ITPR1, MCTP1, METTL25, NAALADL2, PHOSPHO2, PSMG4, ROR1, SGCE, STAT4, STON2, TFEC, TMEM170B, YAF2, ZMYM6, ZNF141, ZNF227, ZNF300, ZNF391, ZNF449, ZNF485, ZNF543, ZNF559, ZNF597, ZNF714

Column: jcav15p4513s1.pdf-31-MYO6
Genes (41): ATL3, ATP6V0D1, BET1L, BLTP2, C1orf122, CCDC85B, CHMP1A, CRB3, FAM174C, FBXO6, FUBP1, GNA13, GOLIM4, HDHD3, IFNAR1, KCTD20, MAPK1IP1L, MARCHF2, MBNL2, NEK7, NRP1, NSDHL, PIH1D1, PPP3CA, PRKAA1, RAB18, RAB5A, RIT1, RNF213, SLC20A1, SOAT1, SP1, STK17B, TAB2, TMEM167B, TMEM41B, TOM1, TRIP12, YTHDF3, ZNF217, ZRANB2

Column: jcav15p4513s1.pdf-31-CHASERR
Genes (42): AIDA, BABAM1, CELF2, COMTD1, EDNRA, FAM111A, GRWD1, HAGH, HIPK2, HNRNPLL, ICE1, INIP, KMT5B, MARVELD2, MIF4GD, MTMR1, MTMR6, NFIB, PIN1, RGS14, RNF138, RNF144B, RNF38, SETD2, SKIC3, SLC25A36, SMC5, STAM, STXBP3, SWI5, TAF1D, TARBP1, TPRA1, TRAPPC11, TSPYL1, TWF2, UBE4B, UBR2, UCHL5, USE1, USP25, ZNHIT2

Column: jcav15p4513s1.pdf-31-OTULIN
Genes (42): ANKFY1, ANKRD12, AP1S2, ARL14EP, ASXL2, ATF7, BLTP3A, CLOCK, CRIPT, FOXO1, GORAB, KIF16B, KIF1B, LATS1, LMBRD2, LRRC8B, MANEA, MIER3, MLH1, MSANTD4, PARG, PARP8, PHC3, PHF3, PLCH1, PPFIBP1, PTAR1, PTGR3, QSER1, RNF168, SLC25A40, SLC4A4, SMG1, SPAG1, TOR2A, UBAP2, VCPIP1, VRK2, ZNF552, ZNF770, ZNF800, ZNF83

Column: jcav15p4513s1.pdf-31-ZNF320
Genes (38): ARAP2, ATM, ATP7A, CCDC68, CHD7, CREBRF, CYB5R4, DMXL1, DOCK4, EHMT1, ENTPD1, EPB41L3, FBXO25, GAB1, GCNT1, KIAA1586, KMT2A, LAMA2, MAGI1, MTERF4, MTMR10, NABP1, PCDH17, PEX11G, PLEKHA1, RAD54L2, RASGRP1, SEPSECS, SHROOM4, SLC36A4, UTP15, ZCCHC4, ZHX3, ZNF326, ZNF35, ZNF587B, ZNF654, ZNF816

Column: jcav15p4513s1.pdf-31-SNORD83A
Genes (28): ABCA5, AGO3, ANKRD6, ARHGAP24, ATR, BBIP1, CC2D2A, CCDC102B, DNAAF10, INTS6, MTO1, NUDT13, P2RY14, PIAS2, POFUT3, RAB30, RAD51D, SBF2, SLC24A1, WDR31, ZFP30, ZNF181, ZNF200, ZNF236, ZNF461, ZNF789, ZNF790, ZNF808

Column: jcav15p4513s1.pdf-32-PPP4R3A
Genes (42): ADNP, ARMCX3, ARSA, BTBD1, CTDNEP1, DDX6, ECPAS, GPBP1, GPCPD1, JAK1, LIMCH1, MAN1A1, MPG, MTUS1, NAGLU, OXLD1, PHF23, PI4K2B, PPP4R3B, PYM1, RAB12, RANBP9, RAP1A, RCC1L, RNF149, RNPEPL1, RPS19BP1, RRP9, SIPA1, SLC39A9, SLC61A1, SMARCA5, SPAG7, SS18, STAG2, TBL1XR1, TECR, THOC6, TMEM101, VEZF1, WDR26, YES1

Column: jcav15p4513s1.pdf-32-ZBTB1
Genes (41): APPL1, ARMC6, ASAP1, B4GALT7, CHD2, ETNK1, ETV3, FGFR1OP2, FMR1, HOOK1, KDSR, KIAA0232, KLHL9, KXD1, LGALS8, LRBA, MAP3K2, MED1, MEF2A, NSRP1, OGFOD3, PSPC1, RAD17, RHOT1, RNMT, RYBP, SACM1L, SAR1B, SEC22B, SESN3, SLC35A5, SLC39A10, SOS2, SPART, STAM2, SVIL, TMEM131, TMX3, UBR4, ZBTB38, ZNF12

Column: jcav15p4513s1.pdf-32-USP34
Genes (41): ABHD5, ANAPC4, AOPEP, B3GNT5, BCKDHB, CMTR2, COA1, CRTC3, DIPK2A, DOCK11, DPP8, DYNC2I1, ELF2, FKBP14, FLVCR1, GMPPB, GNB4, GRPEL2, GSAP, HIF1AN, LRRFIP2, MAML2, MAP3K20, MRTFB, NR2C2, NRF1, PDE8A, PLPP6, POMK, RABGAP1L, RABL3, RALGPS2, RBMXL1, SLC35D1, SLF2, SNRK, STX17, TBC1D14, TLK2, USP13, ZNF436

Column: jcav15p4513s1.pdf-32-ZNF75A
Genes (36): ABHD14A, CAPRIN2, DMXL2, EIF4E, ELAPOR2, FAM135A, FRA10AC1, GFER, IFT80, INPP4B, ITGA4, KDM4C, LSM8, MAP3K9, MRRF, NFATC3, OBI1, OTUD3, PHF20L1, PLEKHH2, POLR3B, PPM1K, RBM12B, SCYL3, SLC25A51, SLC38A6, SPRTN, TENT4B, TRMT10B, WDR19, WDR35, XPNPEP3, ZBTB34, ZNF107, ZNF304, ZNF614

Column: jcav15p4513s1.pdf-32-GEN1
Genes (30): AP4S1, ATAD5, CCDC66, CEP135, DDHD1, DNAJC18, ERCC4, EXOG, HAUS3, LRRC37B, LSAMP, MCC, MEIS1, NBPF12, PCDH18, PCDHB14, PLCB1, PLCE1, POLA1, PRRG1, RORA, STAMBPL1, TLR6, USP45, ZNF280D, ZNF347, ZNF443, ZNF566, ZNF772, ZNF827

Column: jcav15p4513s1.pdf-33-HIPK3
Genes (42): ATP6V1C1, BAK1, BIRC2, CACFD1, CBFB, CEMIP2, CGGBP1, CNOT1, COP1, ECI1, ELL2, FBXO34, G6PC3, GNAQ, GOLGB1, HRAS, HYAL2, KDM3B, LPGAT1, LRPAP1, MARCHF7, MDFIC, MFSD6, NMRAL1, NUFIP2, ORAI1, PDS5A, PRKCI, RBPJ, REEP4, RPS6KA3, RPS6KA4, SIL1, SLK, SYNCRIP, TMEM87B, TNKS2, TRABD, TRIP10, USP7, VPS4B, YDJC

Column: jcav15p4513s1.pdf-33-SLC30A7
Genes (41): ARL5B, CAAP1, CFAP97, DR1, EEF2K, FEM1C, FZD5, GPATCH8, GUF1, KIDINS220, LRRC40, LRRC58, MDM2, MIB1, MIER1, MRPS30, MSL2, MYO5C, MZT2A, NAB1, NCOA1, NRIP1, PATJ, PIK3R4, PTER, RCBTB1, RMDN1, RPS6KB2, SIKE1, SIRT1, SP100, SP3, SPTY2D1, STYX, TMEM160, TMEM238, USP24, USP48, ZDHHC2, ZNF189, ZNF644

Column: jcav15p4513s1.pdf-33-ZNF143
Genes (42): ACER3, AGO1, AMOTL1, BMP5, BTRC, CTDSPL2, DAAM1, ERC1, FNIP1, GRK3, GZF1, HIVEP2, LPIN1, MED6, MMAB, MSI2, N4BP2L2, NAA30, NAA35, NOL9, PAXBP1, PDE4D, PPHLN1, RICTOR, RRAGB, RSF1, SIPA1L1, SREK1IP1, STX7, TANC1, TSC22D2, TTPAL, UACA, USP53, USPL1, VCPKMT, WDR41, ZBTB35, ZDHHC24, ZFX, ZNF652, ZNF791

Column: jcav15p4513s1.pdf-33-SLC35A3
Genes (37): ALPK1, APC, BBS7, C9orf72, CENPC, CTNND1, EIF4E3, EPN2, ETAA1, ETFB, FBXW7, GDAP2, GK5, GPATCH2, HOMER1, ING3, INTS2, ITGB3BP, OSBPL10, PCCA, PCDH7, PDK1, PHLDB2, PRIMPOL, PTPRB, RBM4, RNF169, SETDB2, TLCD4, TMEM144, ULK2, ZCCHC2, ZNF195, ZNF350, ZNF451, ZNF518B, ZNF91

Column: jcav15p4513s1.pdf-33-RGMB
Genes (30): AFG2A, ALG10B, B3GALT9, BIVM, CCDC88A, DNAJC24, ENDOG, ERCC6, FBXL2, FRMD5, GIN1, GIT2, IL18R1, PCNX2, PTBP2, QTMAN, RPAP2, RPGR, RUBCN, SLC22A5, SLC7A6, SPATA7, TRAPPC6B, XRRA1, ZFAND4, ZFP14, ZNF132, ZNF441, ZNF525, ZNG1B

Column: jcav15p4513s1.pdf-34-HPCAL1
Genes (42): ADD3, AFTPH, BLOC1S4, BUD23, CCAR1, CELF1, DDX54, DEDD2, ESRRA, FAM8A1, GOLGA3, H2AJ, HECTD1, HPS1, ITPRID2, JOSD2, KBTBD2, KTN1, MBD2, MOSPD3, NUDT14, PDCD4, PITPNB, PPP6R3, RBM12, SCAMP4, SEPTIN11, SERTAD1, SKIL, SLC27A4, SLFN5, SMIM29, TIA1, TMEM181, TMEM205, TPR, TSR2, TUSC2, TWSG1, UQCC4, VPS51, ZFP91

Column: jcav15p4513s1.pdf-34-HS2ST1
Genes (40): ADO, AIMP1, ANKRD50, ARHGAP21, ARIH2, B3GALT4, CDK12, COX15, CSNK1G3, DNAJC13, DOCK9, FBXW2, GALC, HECA, JMJD1C, LEMD3, LHPP, MAN2A1, MAP3K7, MCAT, MCRIP2, MGAT4A, PANK3, PIK3CB, PKD2, PTPRJ, RALGAPB, RLIM, RP2, RRP7A, SCAF8, SNX30, SOS1, STAU2, TMEM134, TMF1, TOR1AIP2, TRIM2, VPS36, ZC3H13

Column: jcav15p4513s1.pdf-34-USP47
Genes (38): ADGRA3, AGTPBP1, ALG13, AQR, ATRX, CBR4, CDK19, CTU2, DOCK5, EP400, FERRY3, GSK3B, HAPSTR1, MIDEAS, MRE11, NHLRC2, NOL8, ODF2L, PPM1B, PPP2R3C, PRKCA, PRKX, RMND1, RNGTT, RSBN1, SIK3, SOCS5, SPATA13, SRBD1, SREK1, TASP1, TFDP2, UHRF2, UVRAG, ZNF138, ZNF275, ZNF33B, ZNF92

Column: jcav15p4513s1.pdf-34-PPIP5K2
Genes (37): BMAL1, CARD8, CASP8AP2, CCSAP, CEP44, CLK4, EPC1, FARP1, FBXO22, HACD4, IFT70A, LYRM7, MAP3K21, MID2, N4BP2, NAA16, POU2F1, PRKRA, PTPN14, PTPN21, RAD18, SAMD12, SLC44A5, SLC9A6, SNX16, SORBS1, SYNE1, TLE4, TNRC6B, TRERF1, TUT4, UBN2, UVSSA, VTI1A, WDR7, ZNF226, ZNF440

Column: jcav15p4513s1.pdf-34-HACE1
Genes (35): AKAP7, BICD1, BMP2K, CDC14A, CEP295, EVC2, FAM221A, FAN1, FANCC, IL7, KIAA1958, KLF12, MBLAC2, MCM9, MMAA, MTHFD2L, MTRF1L, MYEF2, NBPF1, PCSK7, PDCD6, RNASEH2B, ST7L, TAMM41, THAP9, TPCN2, TRPC1, ZBTB8A, ZNF407, ZNF570, ZNF70, ZNF701, ZNF8, ZNF836, ZNF85

Column: jcav15p4513s1.pdf-35-DCAF6
Genes (42): APOL6, ARL2, ATF6, B4GALT2, BCLAF1, CCDC71, DDX49, DYNC1LI2, ENAH, FAM20B, FAT1, FNDC3A, FNDC3B, G3BP2, HECTD3, KPNA6, LGR4, LRRFIP1, MAN1B1, MAPK14, MMGT1, MSRB2, NSMCE1, NUP98, POGK, RFXANK, RNF113A, SEC63, SHOC2, SLC44A1, SPTLC1, SRRM1, STAP2, SURF2, SWAP70, TMED5, TMEM245, TMEM33, TTC3, URM1, WAC, ZNF358

Column: jcav15p4513s1.pdf-35-UBE4A
Genes (42): AASDHPPT, ABCB10, AKAP10, ASXL1, ATG14, BAD, BIRC6, C2CD5, C3orf38, CARD19, CASP8, CLASP1, CNST, EXOC1, FGD6, LIFR, LRRC61, MAP4K5, MTOR, NBAS, NUP58, OTUD1, PAN3, PHF20, PPWD1, PREPL, PRRG2, QKI, ROCK1, RSBN1L, SAC3D1, SHLD2, SLC5A3, SMARCAD1, SPEN, TADA1, TAF2, TASOR2, TRMT1L, USP32, ZHX1, ZNF33A

Column: jcav15p4513s1.pdf-35-TYW3
Genes (41): ADAM17, ANKRD46, ARMC8, BLTP1, BOD1L1, BTBD7, CNEP1R1, COG6, CYP7B1, DLG1, DYNC2LI1, ETFDH, FBXO11, HIBCH, KLHL27, MBTD1, MKLN1, NDUFAF7, NEBL, NF1, NIPA1, ORC4, OTUD7B, PABIR1, PHF14, PLEKHA5, PPP2R3A, SLMAP, SNTB2, SRFBP1, TAF1B, TCAIM, TIGD2, TMEM131L, TRANK1, VPS13D, ZBTB6, ZDHHC13, ZMYM5, ZNF480, ZNF740

Column: jcav15p4513s1.pdf-35-ZSCAN30
Genes (39): AHI1, ANKRD44, ATXN3, AZI2, DNAH5, FTO, GNPDA2, GPRIN3, GTF2I, GTPBP8, HCFC2, HMCN1, HYCC2, IMMP2L, KANSL1L, KIZ, MATCAP2, METTL4, MFAP3, MTERF1, N4BP2L1, OSGEPL1, PHKA2, PMS2, PPARA, RASGEF1B, RNPC3, SCFD1, SLC25A30, STXBP5, TAF1A, TBK1, TRAF6, TRAPPC10, VPS13A, VPS53, ZFHX3, ZNF426, ZNF616

Column: jcav15p4513s1.pdf-35-SLC35D2
Genes (30): AFAP1, C15orf40, CDKL5, DNAJC27, DORIP1, DTWD1, EFCAB7, ERCC6L2, FKTN, KAT6B, KLC1, KRIT1, L3MBTL4, LSM11, MAPDA, MEIS2, MICOS10, NRIP2, RAPGEF6, SRP19, THAP2, TMOD2, TYW5, XYLB, ZNF17, ZNF433, ZNF610, ZNF619, ZNF813, ZSCAN22

Column: jcav15p4513s1.pdf-36-CRIM1
Genes (14): ARFIP1, BAZ1A, CLDN12, DCTN4, EMC10, NBDY, NFKBIB, ODR4, RHOBTB3, RPE, TSSC4, UBTD2, USP9X, ZNF281

Column: jcav15p4513s1.pdf-36-OTUD4
Genes (14): COX11, FKBPL, MRPL4, NEK9, PBRM1, PCYT2, PSMD6, PTCD3, REX1BD, RMP64, SENP6, TCERG1, UBE2W, WDSUB1

Column: jcav15p4513s1.pdf-36-LIG4
Genes (13): AMPD3, FAM117B, FPGT, GOSR2, MAST4, PIKFYVE, POLR2M, REPS1, RIF1, RPUSD2, SUPT20H, WDR37, ZDHHC17

Column: jcav15p4513s1.pdf-36-CIBAR1
Genes (13): ARHGAP19, CDC14B, DNAL1, EEF2KMT, ICE2, LYST, RBM45, REV3L, SLFN12, SYNJ1, TSC1, ZFYVE16, ZNF562

Column: jcav15p4513s1.pdf-36-ZNF620
Genes (11): ATXN7L1, CCNK, IBA57, KIAA0586, NRDE2, TCEANC2, TUBGCP4, ZFP28, ZKSCAN2, ZNF175, ZNF419

Column: jcav15p4513s1.pdf-37-Gene
Genes (16): CPED1, GORAB, ITPRID2, KCTD12, LATS2, LIFR, LPGAT1, MZT2A, PCDH7, PDIK1L, PKM, PKP3, PTPRM, RRAS, S100A16, TUBA4A
